Source: Rummagene, which extracts columns of genes from supplementary tables. Genes are given as human symbols even where the study used another organism, and not in the table's order.

Genes (326): HES3, SLC25A46, SLC52A3, RSPO2, NREP, SDF4, KIF5C, MAP3K8, DPP3, CD48, AKAP19, TYMS, BTG3, C11orf24, CYTH3, C12orf76, NDRG4, UBE4B, DEPDC7, IFIT5, DARS2, GGA2, MARCKS, TCF23, RGCC, DMRTA1, TRAPPC2L, NIPSNAP3B, TSNAX, TMX4, SLC50A1, IER2, FAAH, EIF4B, PDIA3, MPC2, DET1, SEPTIN10, PSMD6, PAPSS1, DCC, ALPG, PLSCR1, NKTR, RASGRP2, ZDHHC15, CLEC7A, WDR26, ZDHHC3, CD38, ATL1, CERS6, PRDM5, CTLA4, ANXA5, AR, TARS2, BMP8B, PTPRS, LRIG1, TMEM131L, SSBP3, TLE1, CCR8, SMPDL3B, CFD, MYO5C, GPR107, FCGRT, MLF1, GIN1, IL1RAPL1, TNFRSF1A, ACP3, HSP90AA1, IGFBP1, TIMP2, SELL, ANTKMT, TM2D1, RELB, TCF20, GRHL1, BRSK1, P2RY14, RDH12, SOAT2, VPS28, ADAT2, FAM3C, TRIM21, HDAC2, TRAF4, SIGLEC15, PAGE1, CSRP2, ZNF704, FLOT1, NMRAL1, ADCY7, ZDHHC20, CNIH2, USP8, ERI2, RTKN2, DTHD1, PFN4, RCC1, PLIN2, AFG3L2, TOMM40, ST3GAL5, VPS54, SLC39A4, MCL1, ZNF865, VSIG4, METTL26, ABCA3, TSPAN15, NSF, PHGDH, MX1, TRANK1, CHST2, PLCG1, ICA1, NLK, BID, GLE1, PCMTD2, TGFBR1, ZFP90, CD3E, CORO6, LRRK2, MXD4, ARPC5, IFT80, ATF7, NAB1, ZNF239, CDC7, ACR, NSMCE3, TMEM126A, VWF, DSC2, ANKRD13B, CXXC5, ST3GAL1, PRKAB1, FBXL2, RARRES2, SNCB, UBE2U, CR2, ZNG1A, CYRIA, CCDC17, CD70, RAI2, IGF2BP3, FTSJ1, MT1E, SDC3, YRDC, PAX6, RBPJ, CPEB2, OMD, ERLIN2, MED13L, ZDHHC14, S100A7, ERLEC1, CFLAR, FRK, NMS, GPR27, GPRIN3, IFNG, PPA1, TTC3, SLC4A8, USP18, CRIM1, TMEM140, ARMC7, CPM, BRWD1, ZBTB40, CCNG2, GTF2H5, CDK5R1, IGFLR1, ITGA8, HEXB, TRIOBP, GCSAM, ASB2, BMP2K, PPIE, DCPS, NFKBIZ, CBX4, LIG4, RRM1, SLC9A8, MAN2A1, ARL6IP6, LTA, TGFBR3, ELF2, CARD16, PMVK, LRRC8C, STT3B, SH2D2A, MAP1LC3B, VSIG10L, C1QB, NEFL, RNF166, MEF2A, TNFSF18, NXNL2, AVPR1A, NBEAL2, RAD51, FIS1, CRAMP1, UTP25, HAUS7, ALS2CL, SUCLG2, USP34, IKZF4, B3GALT1, PAN2, PGPEP1, NMD3, VIPR1, LPAR6, MBL2, AMOT, SYNPO2L, PLAGL1, UBAC1, TNFSF10, AAMDC, MORC3, PTPN3, ARPP19, AP1S3, BCL9L, ATXN1L, VPS33B, MYO3B, LPIN2, KCNK3, ANXA1, UTS2B, BCL2A1, TRAF5, NDUFA7, PSMB9, SMARCAD1, TFDP2, GKAP1, CKAP2, VWA5A, KIFC2, NIBAN1, TWIST1, LSMEM2, CD2, LEPROTL1, GZMB, GRIN2A, LRRC17, SCML1, VASP, NOC4L, NCF4, SOCS1, HUS1, AUNIP, ENTPD4, SLAMF1, MYO1C, RNMT, CUL4A, RBCK1, DAO, DMTF1, NFAT5, TMIE, PIK3IP1, HIF1A, SH2D3C, MMP13, TMBIM1, PIGR, NHP2, DMC1, TAX1BP1, TSPYL2, CXCR6, TUT1, TPK1, SRGN, NGB, HELZ, MFHAS1, TSEN2, ARHGAP39, NRARP, SLC16A6, MAEA, BCDIN3D, CDADC1, KDM6B, FKBP5, EIF2B4, CYP4V2
Column: 41467_2021_22975_MOESM7_ESM.xlsx-4_Genesets_used-Unnamed_35
Caption: the core eTreg cell genes, including BATF, CCND2, CCR8, TNFRSF18, and VDR, (Supplementary Data **4**)  Supplementary Data 4

Genes (330): CHST12, RBM42, YWHAZ, USP11, SGTB, TRIOBP, POLA1, OTULIN, SPSB3, SLC25A16, APH1B, TMEM143, USP18, SEMA7A, UBE2J1, NTAQ1, ST3GAL5, RPL39, CDK6, COPB2, PIGX, SYT13, BYSL, KAT2A, MFSD6, DCTN2, SAFB, CNKSR3, DDX21, PCSK5, HLX, GULP1, BLCAP, KIF3A, EGR2, CMTR1, DAZAP1, PRKAG1, SCN4B, UBE2C, SPACA1, ANKFY1, SLC35A4, AKR7A3, ALDOC, NTM, ZCCHC13, ENPP4, PSPN, SGK3, CRIP1, ARFGAP1, PDIA6, MED22, MMP8, PELI1, DTX1, SHE, ATXN3L, SNX33, ATP6V1D, SLCO3A1, CXCL10, POLD3, ADAP1, TNS2, PLAT, ITGB7, IMPDH2, CLSPN, MACO1, CYTH4, CDK5RAP3, MAP4K4, CD38, RAB3IP, DUOX2, BRINP3, HNRNPLL, JUN, SETD6, MLLT6, UPB1, CENATAC, CLPTM1L, FBXO47, LYSMD4, RBM47, PLK1, JAK3, ST18, CISH, PTGES3, BATF, PLEKHG3, MED13, AMBRA1, TRAK2, TLCD5, TMEM60, ADSS2, SLC15A3, CCDC180, ITGBL1, PSMC1, OAS3, JCHAIN, TOX2, GPR55, ATOH7, FGL2, GPN1, BEND5, ANKRD26, ABCC1, MAN2B2, PSEN2, SKIL, MEOX1, DNAJB1, TM4SF5, HOXA13, GJB4, CNST, H3-3B, NIPAL4, COX7A1, AK7, TCEA2, SHFL, GPR162, RORC, UNC13D, BRAF, RPL7L1, ALOX12, NDUFAF4, ANKRD54, RGL2, EED, ITPK1, MYMK, SPTLC2, BBOX1, CX3CR1, NDST1, SERPINC1, C9orf72, EID3, IRF1, AP1S2, POLR1G, GET1, CMC2, IL2RB, PSMB10, TCN2, CTCF, CD177, SPMAP1, NCS1, NTRK1, HOXD12, IL4I1, PLK2, LRCH1, SPOCK2, RABEP1, STAT5A, MELK, IFNAR1, NACC1, DUSP5, GOLGA8H, TP73, NOL7, NEBL, FCHSD2, TSKS, SNX20, AP3M2, MSR1, PRR5L, NPM3, RETREG2, EPHA1, YIPF2, AOPEP, NEUROD6, CCDC24, PRLR, CLDND1, DTX4, ETS2, IL12RB2, COMMD8, COL4A4, BCAS4, TMT1A, EBI3, GATA3, CRTAM, TRABD2B, BMAL1, PREB, CYP2E1, ELOVL4, CBY1, DAZAP2, BAG3, IL22, HLA-DRB1, PMS1, DIP2A, MYO5C, NAV2, IPCEF1, TET1, SMARCD2, HLA-B, ITM2A, PRKCH, C21orf91, EIF2B2, ZNFX1, IFI35, SLPI, MCAM, TGFBR2, UBL3, GPR132, P2RY14, RUNDC3A, GRSF1, PDC, PROSER1, HSD17B13, HMGB3, RSF1, RFC5, NKD2, CELA1, POLD1, GNS, LGALS3BP, CHIT1, TUBB, IL7R, FRAT2, ZNF503, NABP2, TAX1BP1, CD2BP2, CRAT, PKM, DDC, SAT1, CEP55, LMO4, HSPA2, TRIM5, UTS2B, HROB, ITGAE, NSMAF, RGL1, HDAC9, GADD45A, KLRD1, IRAK2, SOCS2, SLC1A1, C11orf68, PSMG2, RNF2, TPST2, ABCG1, GABARAPL1, SGO1, CYP2S1, ARHGAP45, PNP, FZD4, SMC5, GABBR1, ECHDC2, HDAC2, AIP, FABP7, ATIC, YBX3, TP53INP1, LRRC61, ITGB1, CRLF3, TSN, CD9, PLA2G2E, LY6E, DUSP7, TBC1D22B, CCN6, FES, IRF6, CCR10, INSL6, BAK1, FAM177A1, GPRIN1, CCR8, MRE11, CCRL2, AKNA, DAP, AP1AR, ANLN, CSF1R, MYOC, ANKRD10, QPCTL, AREL1, NCCRP1, MBNL2, SMNDC1, S1PR1, TASP1, CTPS1, MT1E, STMN1, UBE2U
Column: 41467_2021_22975_MOESM7_ESM.xlsx-4_Genesets_used-Unnamed_36
Caption: the core eTreg cell genes, including BATF, CCND2, CCR8, TNFRSF18, and VDR, (Supplementary Data **4**)  Supplementary Data 4

Genes (321): GNB4, OTULIN, MAGI2, TOB1, RBMX, IGF2BP3, ALDH4A1, TBXA2R, PRAF2, ULK2, CD72, HDAC1, CD28, CTSW, UBE2J1, KDELR3, WNT8A, FNIP1, IL15, SETD4, REP15, CLDN15, MPHOSPH10, CERK, SLC12A7, RSPRY1, LUZP2, CHD4, ZUP1, BBOX1, RRAS2, EXOC5, RMI1, RNH1, C2orf76, DDAH2, PEX1, KNTC1, CCDC34, GSR, HSPA8, UHRF1, PLSCR1, SRSF5, FMNL3, SELPLG, ESPL1, CFAP141, CD4, TRIO, PWWP3B, CD27, RCN2, CDK19, RNF38, PDAP1, CSF3, SLC25A20, PPARGC1B, PDLIM4, LAMC1, SYTL2, CHAF1A, CCL20, KIF23, OR1D2, C18orf32, TMEM81, MYH10, SNX10, PTTG1, ZAN, MTA3, BRD10, MXI1, CSTF3, NFIX, HCFC1, ASB2, SOX3, CCR8, TRIT1, WDSUB1, SLC30A6, OSM, MTPAP, KCNA6, ISCA2, SUPT4H1, PLEKHM3, DMBX1, JARID2, ATP2A1, EIF3I, RAP1GAP2, PPFIA4, PAWR, BDNF, C1QTNF12, CDYL2, AKAP11, DDX60, FOXC2, S1PR4, CD164L2, TNFAIP1, ADAM9, DPP4, UBA3, TPD52, CLDN6, ITGA3, TP53INP1, LTB4R, ZNF551, TTC17, PPP1CB, CHPF, LDHA, SHC3, MFSD12, ALDH1A2, FBXO46, IFIT3, IL6R, ST8SIA1, TTC32, UGT2B17, CD83, ARMCX4, HDAC10, SEMA4A, TNFRSF10B, CGNL1, TMBIM1, TNFRSF18, LRIG3, MCM6, RBM38, UROS, IFNGR1, ARK2N, IPCEF1, KLHL34, SQSTM1, AK5, FCGR1A, IPO11, UTP23, KNL1, TGFBRAP1, RHBDD2, DENND2D, SPMIP5, SMAD7, GRAP2, TCF4, IKZF4, PTHLH, BCKDHB, GSTM4, ZNF853, SLC24A3, RHOC, CD38, ST8SIA4, AK2, EVI5, CMKLR1, ASAH1, LZTS3, COL6A1, CYBB, ICAM1, EML5, SUCNR1, SESN3, PAX8, TANC2, KCNJ14, NOP16, PKM, ICOS, PHLDA1, TUBD1, ULK3, CTPS1, PTCD1, AP3M2, SYNJ2BP, SHH, NFKB2, RPA2, PSMB10, SPATS2L, NQO2, CD74, GLRA1, FGL2, BBS2, NRM, SLC39A8, ESM1, MMP9, SLFN13, SLC22A3, MFN2, METAP2, OR8A1, IL10, E2F2, MACIR, PTBP2, PSIP1, SEPTIN10, MKI67, MECOM, ZFYVE19, SEC24D, WNT9B, EIF2AK2, MRPS33, SPHKAP, MIB1, DDX19B, ACSS2, MGAT3, CCDC106, FABP5, WDFY2, SLC25A36, ANGPTL2, MEA1, NID1, TCP11L2, MX2, AQP4, FERMT2, TDRP, SLA, NEIL2, PKD1L1, AKT3, TFRC, CCDC86, SERTAD4, SSB, TLK2, CNIH4, IFI35, CNR2, STING1, DDR2, CLCA1, PITPNA, CYGB, SLC22A1, AP1S3, FNDC3B, LYRM1, GPRC6A, MINK1, CSRNP1, KBTBD11, KDM5B, SUMO3, NIBAN1, ZNF512B, IL1A, MYO1E, VMA22, DUSP19, STAP1, IFI44L, NUDT15, SPATA20, ENO3, ZBTB38, ZBTB40, BNIP2, HMGCS1, MAP2K4, BBS1, FAM111A, USP27X, LATS2, CORO6, NOLC1, PIP4P2, TIMM17A, FNBP1, SYCE2, CHST11, CDK12, AMIGO1, OTOS, PTPN6, TIAM1, ART4, KLF6, ADARB1, KLF2, PLAU, CLEC10A, CHD8, HOPX, TRIM38, TCP1, LONRF1, BCLAF3, CYP7B1, C5orf46, TDRD3, LEPR, ACOT7, RBBP4, LMTK1, TP53BP2, RTCB, ATP13A5, AFF3
Column: 41467_2021_22975_MOESM7_ESM.xlsx-4_Genesets_used-Unnamed_37
Caption: the core eTreg cell genes, including BATF, CCND2, CCR8, TNFRSF18, and VDR, (Supplementary Data **4**)  Supplementary Data 4

Genes (331): GPLD1, DAXX, BZW2, BBS1, GOSR2, SIGIRR, MAML2, CIC, XAB2, USP28, NRM, TP53INP2, NUP62, ACADL, YY1, MED19, TRMT6, SLC35F3, WDR19, CAMK2B, SPRY1, N4BP1, SLC41A2, EIF2AK3, DDX50, EPB41L2, PPP3CA, MRPL47, ADM, SLC15A4, KIF5C, UGGT1, C1GALT1C1, CA5A, CCN6, FAM20A, ENTPD5, ELOVL5, BTRC, RASL11B, PALLD, TAGLN2, IL36R, CASP4, KIF2C, ADGRG5, SYPL1, UTP11, HIRIP3, BMAL1, DKK3, ADIPOR2, SIGLEC1, VIPR1, ANKMY2, INPP5D, ERG28, BRCA1, RINL, ATP6AP1, LRRC8C, LSM14A, USP9X, FBXO34, SEC16A, PRG4, IGF1R, PIK3CD, NIPAL3, SLC35D1, KCNH2, PRDX1, ACSBG1, SNX5, HLA-F, CISH, HPCAL1, ADAP1, H1-3, SYNJ1, RBX1, SMOX, L1CAM, LYSMD2, DLG5, SH3BP5, RBM3, MUC5AC, TRRAP, PRXL2C, FAM8A1, ISG15, PPP3R1, MBOAT4, SH3GLB1, RALGAPA2, HACD1, PLOD2, DYNLRB1, MAGI1, TNFRSF1B, SEPHS2, ZBTB8B, NLRP9, CRIP2, IL3RA, TFDP1, IPMK, MOB3C, RNF10, MAPRE3, DDX52, BDH1, ATP5MF, TOGARAM1, SOWAHC, EZH2, MTHFD1L, CEP76, CCNL2, APOBEC3G, SOCS3, MFAP5, PDZD11, ZBED2, HEATR1, ASAP2, BTN3A1, EGR2, SUOX, PLXNC1, FMO5, TUBA4A, PAPLN, ERMAP, TVP23A, ZDHHC15, SLC25A3, CYP4F22, MANBA, PCSK1, GGT1, FSTL5, SLC39A14, UBR3, TBC1D7, RIMKLA, ZNF43, DGAT2, ABTB1, PHTF2, SYTL3, AREG, ZNRF1, GRM5, BCS1L, SRP9, SRGAP3, PITPNC1, DCLRE1A, KLF9, KCNJ9, MTFR1L, SLC22A23, SLC5A8, BIRC5, EVI2B, ELOVL7, TMPO, COBLL1, SLCO3A1, PIEZO1, CTSW, USE1, LCA5, KCNA2, TCF7, ESCO2, CCS, SEC31B, NAMPT, SIRT7, PPFIA4, BMI1, HECW2, OASL, CYP4F2, CD58, TNFSF10, ZNF669, ZDHHC2, TP53I13, TNIK, ZFPM2, PARP9, IFI16, MARVELD2, UBE2L3, MFSD2A, LCLAT1, FAM13A, CAPNS1, MED24, LMNB1, BUB3, B3GNT2, FOXF1, FLAD1, EFNA3, FSCN1, ANGPTL2, BMP2K, PTP4A2, SDC4, DPEP2, NOS1, IDH1, NIBAN3, CASP1, FCRL5, NUP50, HAUS3, ACTR3B, ASCC3, MLF1, MED22, LMAN1, HEBP2, PEG10, OTUD1, RACGAP1, LDLR, SLC14A1, MEF2A, U2AF1, ZNF326, TFF1, ERP44, ITM2A, MYF6, GZMK, ATXN7, IFI44, TRIM11, GUK1, CPLANE1, SNX25, LSS, SLC10A3, CNN3, ADAMTS5, ADIPOQ, CDC20, LRIF1, PTTG1, PRDX3, MED13L, GMNN, BARX2, SEPTIN2, PELI1, NDUFAF4, ERCC6L2, SLC5A3, TRAF5, NMNAT1, P2RY2, BOLA3, NME7, SPRYD3, THEM4, APOE, CD274, GRIA1, S100G, TEX38, IKZF2, FICD, MDN1, ATP6V1E1, MAP4K3, STBD1, ING4, PTPN6, AFF2, ICE1, ABI2, SMC3, MAST3, NDUFS3, CTSL, PSMB4, COPRS, FRMD4B, ATG5, SLC7A14, ARMCX3, ADAM32, TECTB, IL12RB2, PTGR1, TMEM71, ITPKB, ZNF514, MRAS, LRRC31, TRAK2, S100A10, PLCG2, BCL11A, MCRIP2, TGFBR1, TNFAIP2, UBTFL1, BLCAP, CORO2A, NAA10, PPIB, NCKAP1L, RPS20, KRT34, ELOVL6, PTGDR, ELMO3, NDUFA7, HDC, NOC4L, RAD50, ZNF548, EI24, RAB40C
Column: 41467_2021_22975_MOESM7_ESM.xlsx-4_Genesets_used-Unnamed_38
Caption: the core eTreg cell genes, including BATF, CCND2, CCR8, TNFRSF18, and VDR, (Supplementary Data **4**)  Supplementary Data 4

Genes (328): PROK2, TSPAN5, CASP8, ERN1, MAGI3, KCNA3, SLC11A2, CNP, EIF3F, KIAA1671, HIPK2, TRPS1, ANXA6, SKA1, DYRK2, IFI16, ICAM1, GPC4, PTGER4, STX3, TPD52L1, APAF1, ADK, MAX, REEP1, TRUB1, NACA, UBR5, CCR2, S1PR2, CLVS2, AIDA, TMEM138, SERPINE1, QNG1, ADSL, RBP4, STAG2, PGGHG, SLC25A28, BLCAP, RNF130, SLC7A6OS, KIF20A, HSF1, OAS1, HSDL1, MED9, ASB15, ATP10A, LRRCC1, MRPL4, EPAS1, LIPE, B3GALNT2, MPIG6B, DAZAP2, COPZ1, SLC35A1, PSMA4, SSPN, PLAGL2, GALM, MAPKBP1, TCAP, LZTFL1, CD63, CTSB, RFC5, MAPK9, MTAP, GRM5, PGGT1B, NCF4, KDM7A, SEC61A2, PPARG, CALN1, CYTH3, ASAH2, ADCY2, LANCL3, KLHDC1, CCNE1, RHO, CD83, AGTRAP, EEA1, LY86, BPI, CAND1, PREB, MGMT, TMPO, DNAAF10, MYO1F, MED7, SRP54, RBM24, NCBP2AS2, KLC1, CLIC1, SMAD3, SEC24C, IL2RA, FOXP3, PYCR2, TIMM29, PSMC3, ITGA1, CHD9, AGT, DHRS3, ARL13B, GGT5, TANC1, ERBIN, ZHX3, N4BP1, MTHFD1, SEC22C, THYN1, CBL, WFS1, BBOX1, ASCL2, SOWAHC, NR1H2, RPL13, PBX2, PURA, SGPP2, MX2, TBL1X, TRAK2, ZC3H12A, OARD1, JADE1, VDR, SERPINA4, TBC1D7, DSG2, TXN, FOXA1, DPEP3, PSME1, INPP5J, ARHGAP11A, HADH, ADGRD1, MAD2L1, IFIH1, C12orf56, MTCH2, RLIG1, PTPRB, STARD10, SNX12, ATG5, AQR, IKZF1, SLC35G1, MYLIP, DICER1, IFNGR2, USP43, APOO, ALAS1, SMIM20, RBM15B, TYK2, LAMTOR4, KNTC1, TMEM106A, NEBL, ZNF91, CYP4F22, HSD17B4, NEU1, PSPH, EPSTI1, TET1, RASA1, FUT7, ELL2, CYB5B, PMAIP1, PRG4, TLR1, ATP6V0D2, CTDSPL, ESYT3, CTSL, C1orf162, CCM2, C22orf31, BOLA1, PLAA, GJB6, ALPL, ITGB5, CDKL2, TOMM5, POLB, DNAAF4, PHLDA1, BORCS7, HSPA1A, ADAM17, SPATA24, PNPLA2, DENND11, ARIH2, MFSD6, CPLANE2, APLNR, QTRT1, NAA10, GJA4, SLC16A10, KCNMB4, TIMM22, GHRH, XKRX, RASSF2, FAM234A, UBL7, YRDC, CENPS, DIS3L, RFK, IL1B, ADCY6, FGL2, LMCD1, GALNT7, BCL11A, NDUFS7, CCDC180, ALCAM, CALHM5, THOC2, CST7, ALS2CL, TTYH2, RETREG1, CDKN2D, IMMP2L, PIM2, DCLK3, FCGBP, ZC4H2, TRAPPC5, PON3, SNX10, PGS1, COMMD8, KRT18, CUL9, RPS29, ZDBF2, UBAP1, FAM50B, ATXN3L, CGA, TP73, FHL1, AKAP19, SLC31A2, TGFA, BLVRB, CNTFR, CD38, PCBD2, SLAMF1, ACAA1, NFIL3, PIGY, MND1, TOP1, FAM171A2, FOXP1, PHF11, ZNF639, USH2A, NDUFA8, MYH1, FBL, ZNF32, TPM2, SLC7A1, INPP1, GABRR2, CHSY1, RAPGEF6, NINL, SLC48A1, BMPR1A, CDK2AP1, PLGRKT, APLP2, CYP17A1, TCTN3, TMOD3, PLSCR3, FANCF, CHRNA4, FREY1, RCAN3, TTLL9, VPS26C, ITGA6, FXYD1, TTL, ZNHIT6, CFLAR, ZBTB1, VMA12, SUCLG1, PUS7, CLIC6, C21orf91, HOMER1, CD7, NASP, HMG20A, NME1, RWDD2A
Column: 41467_2021_22975_MOESM7_ESM.xlsx-4_Genesets_used-Unnamed_39
Caption: the core eTreg cell genes, including BATF, CCND2, CCR8, TNFRSF18, and VDR, (Supplementary Data **4**)  Supplementary Data 4

Genes (333): CISH, AMIGO2, RAD54L, DDIT4, NUAK1, CCL25, COPZ2, SLF2, C9orf85, APOO, CLCN7, POMC, CLSPN, DDAH1, CHURC1, HLA-G, RELA, TUBB4B, DLG2, EFNA4, SLCO3A1, MATCAP2, S1PR1, PLXND1, TNKS, SPAG11A, IRGQ, NUB1, FLT4, PTGES3, FMOD, ZNF329, ZNF862, MS4A15, UBL3, ORC3, WDR5B, PABIR2, HSPA14, ANKRD28, EGFL7, SPIN2A, BDNF, C6orf62, PSMD5, CD38, ARF6, CXCR2, DZIP1, HLA-A, PRF1, MTPN, KMT2C, SYP, PSMB6, JDP2, TXNDC17, IRF9, NXF1, ZBTB46, HSP90B1, CAP2, BAZ2B, FHL3, TRAM1, CRELD2, RMND1, SMUG1, ORC2, MBNL2, SCAI, SEC24D, YPEL5, ERBIN, SELENOP, USP34, B3GNT5, CLYBL, NMT1, STARD4, RSAD2, LMO2, VPS37B, CMTM6, AGPAT5, GGT5, CACNG4, UFD1, STAT1, SGSM1, DNAJC6, TBC1D14, CD44, MFSD6, GRP, MASTL, SZRD1, MTUS2, PMF1, CD74, LMBR1, TST, CADM1, MELK, HMCES, TRAF1, GPR183, IRF7, ISG15, USP5, BCR, GBP1, LYLDT1, NUBPL, RGS1, LYL1, RIC1, MXD4, OSTC, FGG, MEGF6, RHOC, UBAC2, BCAP31, SLCO4A1, LRWD1, YIPF2, DLK1, DDB2, TRMT1L, ACSL5, FKBP5, RABAC1, ZBTB10, PDGFA, NOLC1, ARG2, GTSF1L, ZCCHC17, XPO4, HTRA1, SCRN2, COX6B1, UBL7, PGAP1, BPI, NDE1, SLC41A1, RGS13, CERCAM, HSP90AA1, ZNF292, CD7, SLC25A4, SERPINE2, ANKMY2, MDN1, S100A4, CTRC, C5orf15, PDK1, LCK, AGPAT4, FAM162A, TTC7A, NOL6, RSU1, METRNL, EME1, MFSD6L, CBR4, APP, TMEM106A, ARHGEF17, RHOG, GGT6, TNFRSF4, VAMP4, ENTPD1, SLC35D4, FOXJ3, DPY19L4, MYO3B, BCL7C, GOLGA2, IRAK3, MAP7, STAT3, GALNS, PRR13, PDE3B, VAV2, AVEN, BCL2L14, METTL9, PPIF, STX11, DNAJC15, NUDT18, GPX8, YIPF3, RPA1, WIZ, PRIM2, TTC9C, RRAS2, PRG4, SWAP70, ARHGAP17, EXOSC3, SAXO4, LEF1, GTF2H4, KIF20A, EGLN2, PLIN2, SF3A2, DCN, RASSF5, LGALS3, GNB2, POLI, PPP1R12A, MAOB, BBS1, MAMLD1, C1QTNF3, CRIM1, CYP26A1, BOD1L1, DAPK1, PLCL1, SPATA1, CTSF, CAMK4, ZIM2, ADCY7, SLC23A3, PRR11, MMP11, SH3GLB1, SYK, CREG2, AFF3, TPCN1, ELOVL7, SPSB1, IFIT2, DUSP5, SIRT3, TNFRSF13B, ABCC5, ASCL3, TMC3, DUSP22, TMEM248, TM4SF5, HEXA, ZC3H7A, CDC6, MRPL57, CREBL2, AMPD1, TDRD7, GNA12, ACADSB, ENC1, LCOR, ABCG8, KRT31, VIM, FLOT1, MTARC1, GPCPD1, SKAP1, PIM2, PSORS1C2, BANP, FXR1, FLCN, BHLHE40, BIRC3, CSH1, EBI3, LRRC75B, CD274, RNF145, PLXNC1, SMG1, KLRD1, OGA, GOLGA3, DNAAF10, PDE1B, RBL1, TSPAN4, NIBAN1, PLAUR, RAD52, TOLLIP, MYD88, SBK1, THOC3, PDE6D, CEP192, GALNT4, EZH2, SH2D1A, LAMC1, C17orf58, KLHDC1, PNO1, PTAR1, PIGY, SP7, SGK3, PLAGL2, ADGRF5, RIPK3, ZNF276, MED23, HECA, IL4, PHPT1, ATF4, PRCP, GPSM2, NFYB, CDCA2, PNPLA6, SLC22A3, MPRIP, PM20D1
Column: 41467_2021_22975_MOESM7_ESM.xlsx-4_Genesets_used-Unnamed_40
Caption: the core eTreg cell genes, including BATF, CCND2, CCR8, TNFRSF18, and VDR, (Supplementary Data **4**)  Supplementary Data 4

Genes (326): FAM185A, ANAPC10, COPA, TUT7, PRSS22, KBTBD12, FAM43A, TRIM21, RPA2, NISCH, ZNF22, HSPE1, HEPACAM, WDR90, SGK2, WNT9B, SLC26A11, DYRK2, ELP3, IL16, KANK2, ZFP36L1, F2RL2, NR3C1, SLC30A7, MYO1F, DLK1, LDLRAD3, MISO1, TIMP4, ADORA1, RMI1, THBS2, DGKZ, SYNGR2, KCTD1, MYL4, PIF1, OAS1, PGK1, KIAA1958, RPS6, FNTB, UMPS, USP11, ARMCX3, ZNF277, GRSF1, LBHD1, DERL1, DBN1, SOX6, CDKN1A, MRPS6, SAP30, ZNF804A, GRM2, MBNL2, TYMP, IL10RA, AFAP1, TCTN2, RFLNA, CAVIN4, RNASE2, RO60, MDC1, PLAAT4, MOAP1, SLC20A1, RASSF2, TMBIM4, CHD3, CD74, YPEL5, MYLIP, ADAM15, PHLDA1, MRM3, TFIP11, KIFC3, RUNX2, KLRG1, SCG5, TRIM14, NUDCD3, RBM8A, CENPN, BOLA2, PELI1, SSPN, PRXL2A, ANXA7, CDK6, ENTPD1, TNFSF10, NUDT1, LANCL1, HOPX, ASF1A, MRPS18C, GPR88, TSPAN10, FTL, MYBPC3, RCBTB1, SORL1, MEPCE, CBX6, CEP83, GFI1, CCL13, GTPBP3, DPP3, APPL2, SLA, PLEKHB1, C1QB, AICDA, SGK3, IFI27, FCN3, ARHGAP18, EVI2B, SELL, TTN, MED23, BCL2L13, LPIN2, BEND4, VPS37B, PAOX, DPYD, SIRT2, TTC23, CDR2, EDEM1, LPAR1, TTL, LAPTM4B, ZNF439, BCOR, PALM, DELE1, TTC33, CRTC3, FAS, ARHGAP8, ITGB1, ACKR4, PDIK1L, CHMP4C, LANCL2, SH2D2A, IFIT2, AGA, TNFSF11, MXD3, RANBP1, KDM6A, CYBC1, CCNC, NIBAN1, ENDOD1, IL2RB, BPIFB6, CCDC59, MYBL1, CASP3, PCBD2, PLEKHG3, ISG15, F2R, CCDC141, STMN1, METTL9, TRIM69, FAM120C, CAPZA2, FAM78A, ERAP2, SLC39A11, STX1A, SLC12A7, DNAH7, HOMER3, RAI2, BMP2K, TMTC2, PIGQ, ZNF799, TRIM33, PHF21A, BUB1B, IZUMO1, ENO2, POLG2, ACVR1C, ABCG1, PLCXD3, BCL11A, MTX1, SLAMF1, SLC6A1, PRKAR2A, EPHA4, BCAS3, ANXA2, GSAP, LCN2, TDRD7, CCNA2, SPIRE1, ANAPC5, GTSF1, IRAK1BP1, PLAC8, ARG2, PIP5K1B, CDH24, TMCC2, PSMD14, PARP12, LETM1, TEC, USP18, TM4SF5, AVPR1A, VAX2, FRMD4A, DCUN1D2, PKM, MIOS, AFP, HM13, CTTN, UQCRH, SERPINB9, GSDMA, LMTK3, PLEKHF1, SPRTN, RIDA, KCTD17, CYTH1, GRAP2, DIABLO, ARK2C, VKORC1, SF3B1, CYP2R1, KCNA5, CBFA2T3, DMPK, P4HTM, SRPK2, MCTS1, TF, FJX1, KLHDC1, PRPF8, ZNF503, MAP3K7CL, DNAI3, PRELID3B, SPIN1, CBFA2T2, TEKT3, ZFP36L2, EPAS1, RRAS2, B3GNT9, MS4A7, PTGR1, APLP2, BUB3, ENPEP, FAM53C, CD27, CIMIP5, IMPA2, RABGAP1L, RNF144A, UNG, ZFP62, CCR6, DYNLL1, GDF7, BLCAP, TRIML1, UBFD1, IFNG, LRRC17, SHOC2, LEF1, SPATA31F3, GGH, ANKRD55, ALDH1L2, MFAP2, PTGR3, TNFRSF18, KIF2C, UBE2U, ACOT7, HCK, UTP14C, ONECUT3, CSRP2, ARHGEF12, DHCR7, TNFSF9, CNOT2, IRF7, DBI, CRYBA1, TARS3, CXCL5, S100A11, OTULIN, HMGN2, HIF1A, BCL2A1, THEMIS2, GLOD5, GDAP2
Column: 41467_2021_22975_MOESM7_ESM.xlsx-4_Genesets_used-Unnamed_41
Caption: the core eTreg cell genes, including BATF, CCND2, CCR8, TNFRSF18, and VDR, (Supplementary Data **4**)  Supplementary Data 4

Genes (326): PTPRB, GIMAP5, HS3ST2, ABLIM1, CCM2, PRC1, BORCS7, WDR91, TEX46, UBL7, PPIP5K1, TULP4, PPIC, AGTRAP, RAD50, DYNLL1, SORL1, BEX1, IKZF2, INPP5J, USP45, MAFF, TRIM22, VAT1, COG3, PHF6, SLC25A33, UBE2J1, BATF3, HTR6, CST7, RRAS2, NAPSA, CHTF18, EYA1, TBC1D16, DSE, SAMM50, SRPX, RNF214, PARN, MED9, H2AJ, TPPP3, ENO3, NPY1R, ST14, KLRC2, DCST2, F2RL2, PTPRN, CAD, SPMAP1, CCNI, CCNF, ITM2B, DBT, SH3BGRL2, RPS6KB1, RNF157, HERC1, ZMYM1, CXCR4, ASF1B, ADAR, BCL3, DPY19L3, COQ10B, SRXN1, SLC45A2, ARHGEF2, SRPK3, IRF1, TRIM35, CNRIP1, BAHD1, ARHGEF10, EXOSC5, SGO1, SP100, CD79B, TELO2, GPX4, MYD88, UBE2U, DENND4B, EDEM1, VRK1, TMEM59L, CDK6, CDH23, MIF4GD, SEM1, IGDCC3, CXCR6, CXCL1, FASTKD2, SCOC, EPB41, ANKRD35, PGK1, B4GALNT4, PRRG4, MPP7, IFIT1, TMEM8B, SMAP1, GTF2I, TDRD12, RNF220, MAGOH, DAPP1, SGK1, RNF26, LMO7, NAPB, ETAA1, TXNDC17, IZUMO1R, VDR, TCF4, BTAF1, HID1, SMTN, SLC30A4, AGFG1, LRRC4, CAMK2B, THEMIS, MGAT3, TBC1D9, CRCP, PRSS33, GPR162, TSPYL2, MSN, PEAK1, STPG1, BLOC1S5, ANAPC1, FAM124B, ATP6AP1, TMEM14A, MCOLN3, WDR89, CASP3, KPNA2, FADS2, GPX3, LHFPL2, REEP3, CCDC33, HP1BP3, ERP44, CDC123, EFR3A, TMEM138, TDRP, POLA1, MYBL1, TBL1X, RP1, SH3PXD2B, IL6ST, RAB11FIP1, NDRG2, TANK, TSHZ1, NEDD4L, SETDB2, MYO1F, BCL2L11, MANBAL, PPP4R1, LY96, PTPN22, DDX21, RCN3, KLHDC1, PHTF2, PPM1L, CASKIN1, BMP2K, TRAF4, TDP2, RSAD2, PARP8, KEL, NTS, ARPIN, ARHGEF12, ABCB1, CHSY1, PDLIM4, B3GAT1, TUSC1, CDCA7L, FRA10AC1, TEK, NBDY, ARL5C, RPL28, FURIN, CLC, C1orf74, GAR1, EGR2, GJB1, PLBD1, SMYD1, CLK1, CLEC4F, IFIT2, MRPL20, FLVCR2, IFIH1, BRWD1, LBHD1, GFUS, IL1R2, SLC16A9, TTC7A, ADI1, IRF9, WDR53, PFAS, ARL5A, SSBP2, NBEA, PRDM4, PPP1R15A, PCTP, PLAAT1, UQCRC1, SPATA31D1, PYY, BLTP1, KRT2, DAXX, FAM184B, GRB7, TRIM5, RGS10, DOT1L, MAN2B1, TNNI3, CCNB2, MZB1, EDA2R, DKKL1, TMEM230, PLCXD3, RPL6, OPA1, SCML2, SLC25A20, EXO5, CFAP20DC, SWAP70, ARAP2, KHDRBS1, ELL2, SPOCK2, FAM156A, CBLN1, CDT1, RPP14, APCS, DNAJC3, CCND3, ABCD3, TMPO, LGALS9B, CWH43, ACAT1, GPR183, STX1A, NETO2, CREBL2, EIF4G1, CCDC180, SELENOM, PDP1, TLR1, ST3GAL1, PRKRA, PTPN18, UGCG, DAZAP1, FAM234B, LRAT, NPY, DHX35, WDR47, CHIT1, NLRP3, SCAMP2, NIBAN1, TBC1D2B, MICAL2, VOPP1, CACNA1S, PCDHAC1, LYAR, LSM12, PDLIM2, CD69, ARL3, GCA, NUP37, MAF, SNX10, GORASP2, MEGF9, LAP3, ANAPC15, SMAP2, DMRTC1B, ARHGDIA, RPAIN, CDCA5, SFMBT2, ATP23, SV2A, TCEAL9, IL33R
Column: 41467_2021_22975_MOESM7_ESM.xlsx-4_Genesets_used-Unnamed_42
Caption: the core eTreg cell genes, including BATF, CCND2, CCR8, TNFRSF18, and VDR, (Supplementary Data **4**)  Supplementary Data 4

Genes (326): GAB2, BIRC5, NCAPD2, SLC35A1, IL1B, KCTD12, GLB1L2, PTPRG, TMC6, PCNX1, YTHDC2, TENT5B, TSG101, PLS3, WEE1, FKBP5, STK32A, CXCR5, EPHA6, RBMS2, CXCR6, GZMB, ARL4A, GALE, S1PR1, COL19A1, BSDC1, ING1, AKAP6, CLDND1, LRP10, PLPP7, GALNT18, TSLIG3B, SATB1, PPP3CC, PON2, CSF1, CEACAM1, CCNF, HJURP, NR6A1, DUS4L, TRDN, CDC42, HSPA8, RPS4X, ECM1, RAB38, SLC38A1, AKT3, CALM1, PAGR1, ACAT2, DCAF16, FAM110C, GPAT3, SCN1B, PLTP, BST2, PLCXD2, CCND2, TMEM176B, UPK2, BOLA1, ZBED5, FAM171A1, SH2D1A, AHCY, TSNAX, GNAO1, PIM2, RALGPS2, DLG3, AVPR1B, HVCN1, KCTD8, GPN1, EML4, QKI, LRCH1, DEFB119, QSOX2, EMC10, CYB561, AGAP2, NDUFAF2, MFAP3, OVOL2, ADD3, WDR90, STRADB, NUDT1, PSMD11, SH3BP5L, FDX1, MMP10, NT5E, ACO2, ACADM, TASL, TNFRSF18, ODC1, AGPAT4, TRUB1, CCL5, SRM, PA2G4, C4A, LY6S, WDR73, PRDX3, GSTK1, GPHN, B3GNT5, SLC12A7, TRAK2, CA5B, ITFG2, DDHD2, TYMP, ATAD5, IL33R, GIMAP4, PACC1, NRARP, SS18L2, LY6E, IL17RA, SDS, SHISA2, AFP, TOPBP1, GPR12, VCP, WDR17, HUS1, CNTNAP2, CCDC126, LIF, RAB7A, FERMT3, CEP112, HMGCL, IL9, GBP2, TM6SF1, ARL5B, BASP1, RALGDS, CCDC28B, GRK6, APOL2, LRRC32, CCDC141, GMNN, APCDD1, METTL9, PDE4D, BATF, ARPC2, TSPAN5, MAPK3, HTATIP2, DHX58, SLC26A11, UROD, ZFP62, RMND5B, FAM3C, ANKMY2, HLA-DMB, FBXW10, ZNF398, MCM3, KCNA3, CREB3L2, SCN2B, OCIAD2, PLEKHB2, CIITA, PBK, ETAA1, FNBP4, PUM3, SCNM1, ATF4, DPY19L3, TOB1, TENT5A, PPP2R3A, NBDY, EBAG9, HAVCR2, HUWE1, WFIKKN2, ITCH, KPNB1, SHH, F2R, AGMAT, TMEM123, BCL2, BCOR, ASB13, ZFP36L1, TNFRSF1B, PSTK, ERI1, PIGA, GAP43, TF, RALB, ST6GAL1, NUP107, TIAM2, GPM6B, TBC1D19, ALDH1A1, ZYG11B, FOXO1, CORT, EGR3, SOX4, SDK2, MBP, BUB3, TGIF2, NPHS2, HSF4, ASB16, BTN1A1, IL21, ATP6V1G2, DPH1, PRKCSH, AMZ1, ARHGAP39, WDR74, GABBR1, RPL11, UBE2H, CAPG, HEATR1, PPP3CB, B4GALT3, NEIL2, JPH3, STXBP5, NR4A1, LRRC14, MAN1C1, DNAJB4, SLC38A12, ABCB10, FRS2, GLRX2, EIF1, FCER1G, KCNIP2, AHCYL2, PDGFA, MFHAS1, CCR3, MOXD1, KIF1B, DSCAML1, RPL3, MST1R, POLH, SULF2, AVIL, NEUROG2, KHDRBS3, MNAT1, PAPSS2, SFT2D1, NFKBIZ, UBL3, KLK12, UBA6, CCDC181, ASXL2, NDUFS3, JAG2, CTTN, GHRL, PCED1B, CEP128, IL1RN, RFX4, ATF7, BEND4, DHDH, WBP11, RBM39, AK2, BRSK2, TNS3, C1QBP, MCM7, RHOQ, ATL2, ZNF551, CRY2, MIMS2, C11orf24, BAHD1, YEATS4, FAF1, HIF1A, EMC2, TRIM22, CACNA1S, ORC5, SPICE1, TNFRSF13C, IFIT3, SUPT16H, RAMP3, CDK2AP1, TAF1C, UBE2D1, VAT1, AKAP7, CENPA
Column: 41467_2021_22975_MOESM7_ESM.xlsx-4_Genesets_used-Unnamed_43
Caption: the core eTreg cell genes, including BATF, CCND2, CCR8, TNFRSF18, and VDR, (Supplementary Data **4**)  Supplementary Data 4

Genes (326): DDX60, BUB1, LRIG1, FCGR2A, CERK, KIF11, OGFOD3, APBA2, PCMTD1, ANKRD13D, RNFT2, RFLNB, LRRC75B, WNT10A, TPST1, ADCY10, REXO2, ZDHHC4, SQLE, PCDH20, KIAA0040, PPOX, RNF19B, SETD1B, THOC5, SCFD2, PAM, SGO1, BOLA3, PBXIP1, SRF, UBFD1, PCNX3, BCS1L, HSPA4L, POU4F1, CCP110, HCRT, CYFIP1, AMZ1, NDUFB3, CCR1, CD177, GSTA3, BORCS7, ECM1, ZBTB18, C16orf90, SNRK, LDB1, PPP1R13B, BAZ1A, ENTPD1, MYPOP, MAN1C1, CUL4B, ASCL3, ATP8B4, CCRL2, ARHGAP45, PSMA6, IK, KCNQ5, GLIPR1, CCDC86, SELENOP, ATP5F1E, TP53BP2, C1orf21, CLDN4, KCNA3, NOC4L, CPD, MTLN, C4orf17, GUCY1B1, EIF3G, ASB17, SNX33, HK1, KIAA1217, F2R, UCP2, ATP7B, WDR33, SURF2, METRNL, EGR3, KLK6, ST8SIA5, RCOR3, SLC22A13, STK24, RANBP10, ASCL2, CENPM, GGH, EMC9, RBM18, TSLIG3B, NKD1, TCP11L2, GUF1, FANCL, ANKRD35, CEACAM1, ATP6AP1, HLA-A, SLC4A7, TUB, VAT1, TMEM60, ESRRG, NAF1, SPATS2L, MRM1, PRRT3, ECHDC2, PALM, IL22RA1, NCMAP, KLHL3, DAPL1, PLPP4, KEAP1, PARP12, TGFBR3, TARP, TBATA, CYB5A, TTC24, DLG4, ZFYVE19, BCL11B, KLF4, TLE2, TTC14, ISG15, FDPS, NAA50, DNAJC25, ALAD, WDR89, STX2, EIF2S2, BATF, CHD5, PCSK5, SH3PXD2A, MOCS3, ITFG1, CRMP1, OGFR, ARL4C, ARHGEF12, IKBKE, TMT1A, NKRF, RBCK1, MEOX1, PHF20L1, CRIP1, NEFM, FABP9, CD72, SGO2, CELA1, MFHAS1, ARAF, ERRFI1, PBK, CDK6, MAP2K4, ERP44, GRIA2, PALS1, PPP2R3A, CENPE, EMC3, KLRC1, STT3A, SIMC1, RRS1, ING4, GLIS3, RAB3IP, GNG10, HBG2, AMN1, RASL11B, LTB, ARHGEF25, EIF1AX, PYCR3, ATP1A2, MTSS2, SLC2A6, HLA-F, CHSY1, CCNB2, KCTD20, TRPM6, DNAJA1, ADGRB1, DKC1, PLK2, SLC6A19, TMEM210, EVI2B, PAK1IP1, CREM, GLS2, EPB41, ZNF703, HSPA1A, N4BP2, TTC28, SNX16, UTP4, ERFE, ZEB2, FSTL5, OAS1, ATF3, NDUFB11, FN1, PDLIM4, CLDN18, FRG1, VARS1, TUBGCP2, PDHA1, NME6, TBX21, CLXN, REPS1, DDX39B, PPP1R15A, APOB, IL2RA, DNAJC3, ACTB, ASAP1, MPP1, AKT3, CDCA5, HLA-DQA1, PLEKHO1, WFDC3, ZNF708, TIMM21, ADCY5, FLI1, ATP6V1G3, TWSG1, ATP2A2, PRKG1, ZDHHC6, MCUR1, RABGAP1L, GIMAP8, HSPA12A, PLA2G4F, BLM, TPI1, MRPL11, SNTB1, WDFY1, IL13RA1, C2CD4A, CDH11, MTFMT, LSM2, PPP1CC, CHRNE, TTC33, TNFRSF13C, EBI3, RIGI, UNC5CL, OXNAD1, IFI44, CDHR3, C4B, PRAP1, ALG11, IFI35, ATP1B3, RCL1, PTPRF, PPFIA2, CNRIP1, ACSM1, TRAF1, SLC20A1, ME2, CD207, CNTNAP3, UBA3, CYLC2, C4orf46, DKK2, BDH1, TEX101, IL10, ID2, DNAJB13, GABRB2, RTL6, FNDC3B, SLC39A2, BLCAP, MKRN1, FUS, ANKRD10, NDRG3, PRR13, PADI2, NMRAL1, NSG2, ABCA1, SLC35B2, HUWE1, TRIM66, KCMF1, FBF1
Column: 41467_2021_22975_MOESM7_ESM.xlsx-4_Genesets_used-Unnamed_44
Caption: the core eTreg cell genes, including BATF, CCND2, CCR8, TNFRSF18, and VDR, (Supplementary Data **4**)  Supplementary Data 4

Genes (329): GPR18, TIMM23, TMEM65, CIAO1, TSPAN6, GPATCH8, CDC42EP4, SERTAD2, TAAR8, PHF7, S1PR4, PTPN7, ZFYVE16, SCARF1, C3, LYST, MRPS2, NPHS1, SLC40A1, TAF2, MAPKAPK2, MSRB3, PSEN1, CLIC4, LRRC75B, GSTK1, TEX30, IGSF9, JADE2, COL16A1, TRIP12, EPHA4, EXOSC5, CCNG2, ANP32E, ING1, IFNGR1, ARL6IP5, KCNC4, AFG3L2, ABAT, ENTREP2, FANK1, NELFE, FAH, SIKE1, CFD, LYPD6B, PPP4C, EXOC2, RBPJ, CCR1, ZFR2, PSME2, CFAP206, SLTM, SMC1B, IL6ST, CAB39, CAMK4, PAOX, TYW1, TLR2, BNIP2, PLEKHA5, RTF2, TVP23B, RPS27, EFTUD2, BCLAF1, RACK1, FCGRT, HELLS, KLHDC8B, RRAD, GPD2, NAPEPLD, ADGRG2, AOC3, ENSA, IL15RA, WARS1, SP5, PODXL, SLC25A22, ENKUR, TRIM38, ARSB, MYOF, BOLA1, ATP1B1, PLPPR2, RHOG, SIRPG, CD27, SLC25A16, BTBD1, CCNB2, BPHL, HJURP, RPL4, SETBP1, YY1, BMF, SETD7, PTCH1, SLC25A24, GUCY1B1, F5, CEBPA, PLEKHM1, BIN3, ALPP, U2AF1, NELFCD, ATP6AP2, CERS6, MAP4, EPB41L2, PCDH1, CBX4, GALNT3, ITIH3, OSBPL3, MAFK, NAMPT, HIVEP2, MZT2B, ATF6, CCNK, ZCCHC24, IFIT1B, FANCI, BPI, IRF4, CEP55, EPCAM, IL15, IRAK3, ZBTB9, ZNF598, DRAM2, SESN1, DYSF, IFI44L, CMC4, APAF1, MRPS24, ABHD8, H2BC8, TMEM106C, PPIC, BHLHE22, EIF2A, HNRNPAB, TMSB15A, MARCKS, BST2, STRA6, CCR6, DAAM1, MAP3K2, ICA1, VWC2L, C4B_2, MYO1F, MYB, CYBA, MMD, GGNBP2, SPAG1, IL18R1, GPR45, CASS4, ZBTB16, GRIK1, PICALM, KCTD15, TK1, ZWILCH, CHST1, EGR2, KRAS, CEP57L1, DRC8, NOTCH1, RTN4, BBOX1, KCNJ8, SART3, CUL2, CFAP90, BHLHE40, CRLF3, CASP7, FREY1, SPATS2L, TBC1D2, SGK1, MTSS1, EIF2S1, ISYNA1, WDR74, MPST, RALGPS2, LCLAT1, PHIP, FADS2, CBX5, IGF2R, IL12RB1, SHMT1, FAM111A, SLC46A3, RAB3IL1, CCL5, IKZF3, SYNE1, OSBPL1A, SERPINH1, C3AR1, ITGB5, APP, TNFRSF18, UBE4B, LAPTM4B, BTG1, LY86, HECW2, GCNT1, TGM2, BTN3A2, PPP1CA, TIAL1, MCM9, MAML2, CENPS, PHLDA2, KDM5B, TEKT2, TP53BP2, ATCAY, C11orf21, CNP, CRELD1, VOPP1, KRTAP8-1, NEIL1, HMGB2, TBCB, FBXW9, OBP2B, MTMR14, ZCCHC18, NNMT, SLC10A1, ST8SIA4, GFUS, ZBTB7B, CREBL2, PPIB, MRS2, NOL4L, ADCY6, TYSND1, GK, LRP6, BASP1, NIBAN1, WASF2, EMP3, TOR1B, RRBP1, AOX1, NUDT2, KLF16, MTCP1, RUSF1, PLEKHO1, TTN, ACP5, KLF3, ADAR, SELENOK, MAOB, GPC2, SH3BGRL3, EMP1, PANX1, STXBP5, TNIP2, ISG20L2, LEMD1, EPRS1, PRSS3, LDOC1, C3orf18, OSBPL8, NAGA, WASHC3, TSN, APLNR, PRDM15, RWDD2B, SLC38A8, RNF167, B9D2, PDE7A, ELK4, TRIM10, MKNK2, ATP6V0C, ACSL5, TPCN1, PLCL1, DUOX1, TRAT1, LGALS3, TSPYL4, LRRC20, DAPL1, ACACA, GAS2L1, PNPLA7, MNT, CST8, ICMT, HELB, TNFRSF10A
Column: 41467_2021_22975_MOESM7_ESM.xlsx-4_Genesets_used-Unnamed_45
Caption: the core eTreg cell genes, including BATF, CCND2, CCR8, TNFRSF18, and VDR, (Supplementary Data **4**)  Supplementary Data 4

Paper: PMC8113485 (part 4 of 23)
